Paper: PMC8227772
Gene lists read by software from the paper's tables and supplementary files (Rummagene). Names were converted to human gene symbols, whatever the organism studied; row order is not kept.

Column: pharmaceutics-13-00810.nxml--Gene
Caption: replication efficiency and causing mtDNA depletion and multiple rearrangements (mostly deletions and rarely duplications) (**Table 1**)  Diseases caused by mutations of the proteins regulating mtDNA replicationPOLGPOLG2TWINKLERNASE H1SSBP1MGME1TOP3ATFAM
Genes (6): SSBP1, TOP3A, POLG, MGME1, TFAM, POLG2
